Paper: PMC11720153
Source: Rummagene, which extracts columns of genes from supplementary tables. Genes are given as human symbols even where the study used another organism, and not in the table's order.

Column: ijms-26-00415.nxml-Table_1-Cancer
Genes (11): SKA1, FGF13, MAPRE1, HOXA1, GATA6, USF2, BDNF, CREB1, STAT3, AKT1, TIAM1
